Paper: PMC2795001
Source: Rummagene, which extracts columns of genes from supplementary tables. Genes are given as human symbols even where the study used another organism, and not in the table's order.

Column: v1.xml-Table_1-Gene_Symbol
Genes (23): ALDH1A3, CAMK2A, CXCL1, CXCL2, DNER, FABP5, GAGE12I, GAGE6, IL1B, INHBA, KRT34, KYNU, MMP1, MMP3, PAGE1, POSTN, PTPRN, SERPINB2, SPANXB1, SPANXC, SPANXD, SPOCK1, TMEM200A

Column: v1.xml-Table_2-Gene_Symbol
Genes (23): ADIRF, BST2, COL1A2, CXXC5, DOCK2, F2R, H1-0, IFI6, IFIT1, IFIT2, IFITM1, IGFBP6, ISG15, ISG20, KISS1, MFAP4, NT5E, OASL, PODXL, S100A2, SCD, SQOR, ZC3HAV1
